Gene lists read by software from the paper's tables and supplementary files (Rummagene). Names were converted to human gene symbols, whatever the organism studied; row order is not kept.

Genes (16): ATM, ATR, BARD1, BLM, BRCA1, BRCA2, BRIP1, CDK12, CHEK2, MRE11, NBN, PALB2, PPP1R12C, RAD50, RECQL, WRN
Column: 41587_2024_2386_MOESM5_ESM.xlsx-Guide_Info_ClinVar_Update-Gene_group

Genes (28): ATM, ATR, BARD1, BLM, BRCA1, BRCA2, BRIP1, CDK12, CHEK2, FANCA, FANCC, FANCD2, FANCE, FANCF, FANCG, FANCI, FANCL, FANCM, MRE11, NBN, PALB2, PPP1R12C, RAD50, RAD51C, RAD51D, RECQL, WRN, XRCC3
Column: 41587_2024_2386_MOESM5_ESM.xlsx-Guide_Info_ClinVar_Update-Gene; 41587_2024_2386_MOESM5_ESM.xlsx-Chemo_IR_FDR_LFC_KStest-Target_gene; 41587_2024_2386_MOESM5_ESM.xlsx-Fisher_enrichment_test_chemo-gene; 41587_2024_2386_MOESM8_ESM.xlsx-DDR364_library_guide_barcode_de-Gene; 41587_2024_2386_MOESM8_ESM.xlsx-ClinVar_update_Dec2023-Gene

Genes (10): CCNA2, CCNB1, CDC20, CDKN1A, CENPE, DDB2, FDXR, KIF20A, POLR2A, PPIB
Column: 41587_2024_2386_MOESM5_ESM.xlsx-RNAmap_spots_RNAseq_TPM-ENSG_ID; 41587_2024_2386_MOESM5_ESM.xlsx-RNAmap_spots_RNAseq_TPM-Gene; 41587_2024_2386_MOESM9_ESM.xlsx-RNAmap_12gene_pilot_design-Target_Gene; 41587_2024_2386_MOESM9_ESM.xlsx-RNAmap_12gene_pilot_codebook-Unnamed_0

Genes (23): ATM, ATR, BARD1, BLM, BRCA1, BRCA2, BRIP1, CDK12, CHEK2, FANCA, FANCD2, FANCE, FANCF, FANCG, FANCI, FANCL, FANCM, MRE11, NBN, PALB2, PPP1R12C, RAD51C, RAD51D
Column: 41587_2024_2386_MOESM5_ESM.xlsx-Fisher_enrichment_test_irradiat-gene

Genes (6): C3, C4A, C5, C6, C7, SUPT20H
Column: 41587_2024_2386_MOESM5_ESM.xlsx-Base_editing_efficiency-position

Paper: PMC12263428
